Source: Rummagene, which extracts columns of genes from supplementary tables. Genes are given as human symbols even where the study used another organism, and not in the table's order.

Genes (10): APP, CBS, CLDN14, DYRK1A, HLCS, KCNE1, PCNT, RCAN1, S100B, TMPRSS3
Column: 12929_2015_Article_138.nxml--Unnamed_1
Caption: DS complex phenotype results from dosage imbalance of genes located on human chromosome 2**1**  Some common gene present in chromosome 21APPC21 or f59:CBSCLDN14HLCSKCNE1KCNE 2LADSOD 1TMPRSS3PCNTDSCR1DYRK1ARRPB1S100B

Paper: PMC4464633
